Paper: PMC11760147
Gene lists read by software from the paper's tables and supplementary files (Rummagene). Names were converted to human gene symbols, whatever the organism studied; row order is not kept.

Column: ja4c14096_si_001.pdf-40-Conformer
Genes (5): C2, C3, C4A, C5, C6
